Gene lists read by software from the paper's tables and supplementary files (Rummagene). Names were converted to human gene symbols, whatever the organism studied; row order is not kept.

Genes (12): RAC1, GPX1, PKM, SRC, RAB3GAP1, CD36, PLN, RHOB, RRAS, SHOC2, MARCKS, ABL1
Column: v1.xml-Table_1-Substrates

Paper: PMC13218371
